Paper: PMC8965451
Gene lists read by software from the paper's tables and supplementary files (Rummagene). Names were converted to human gene symbols, whatever the organism studied; row order is not kept.

Column: Table2.XLSX-Sheet1-Gene_names; Table1.XLSX-Sheet1-Gene_names
Caption: Click here for additional data file
Genes (2388): AAAS, AAMP, AARS1, AASDHPPT, ABCB10, ABCB6, ABCB7, ABCC1, ABCC2, ABCC4, ABCD3, ABCE1, ABCF1, ABCF2, ABCG2, ABHD10, ABHD14B, ABHD17B, ABRACL, ABRAXAS2, ACAA1, ACAA2, ACAD9, ACADM, ACADS, ACADSB, ACADVL, ACAT1, ACAT2, ACBD3, ACIN1, ACLY, ACO1, ACO2, ACOT13, ACOT7, ACOT9, ACOX1, ACP2, ACSL3, ACTB, ACTC1, ACTG1, ACTL6A, ACTN1, ACTN4, ACTR10, ACTR1A, ACTR2, ACTR3, ADAM10, ADAM9, ADD1, ADGRG6, ADH5, ADI1, ADISSP, ADK, ADPGK, ADRM1, ADSL, ADSS2, AFG3L2, AGFG1, AGK, AGPAT5, AGPS, AGR2, AHCY, AHCYL1, AHNAK, AHNAK2, AHSA1, AIFM1, AIFM2, AIMP1, AIP, AK1, AK2, AK3, AKR1A1, AKR1B1, AKR1B10, AKR1C1, AKR1C2, AKR1C3, AKR7A2, ALCAM, ALDH16A1, ALDH18A1, ALDH1A1, ALDH1B1, ALDH3A1, ALDH3A2, ALDH9A1, ALDOA, ALDOC, ALG5, ALG8, ALYREF, AMPD2, ANAPC7, ANO6, ANP32A, ANP32B, ANP32E, ANTXR1, ANXA1, ANXA2, ANXA3, ANXA5, ANXA6, ANXA7, AP1B1, AP1G1, AP1M1, AP2A1, AP2A2, AP2B1, AP2M1, AP2S1, AP3B1, AP3D1, AP3S1, APEH, APEX1, API5, APIP, APLP2, APMAP, APOB, APOO, APOOL, APP, APRT, ARCN1, ARF1, ARF3, ARF4, ARF5, ARF6, ARFIP1, ARGLU1, ARHGAP1, ARHGDIA, ARIH1, ARL1, ARL2, ARL2BP, ARL3, ARL6IP5, ARL8A, ARL8B, ARMC1, ARPC1B, ARPC2, ARPC3, ARPC4, ARPC5, ARPC5L, ARPP19, ASAH1, ASB9, ASNS, ASPH, ASS1, ATAD1, ATAD3A, ATG3, ATIC, ATL2, ATL3, ATOX1, ATP11C, ATP13A1, ATP13A3, ATP1A1, ATP1B1, ATP1B3, ATP2A2, ATP2B1, ATP5F1A, ATP5F1B, ATP5F1C, ATP5F1D, ATP5F1E, ATP5IF1, ATP5ME, ATP5MF, ATP5MG, ATP5MJ, ATP5MK, ATP5PB, ATP5PD, ATP5PF, ATP5PO, ATP6AP1, ATP6AP2, ATP6V0A1, ATP6V0A2, ATP6V0C, ATP6V0D1, ATP6V1A, ATP6V1B2, ATP6V1C1, ATP6V1D, ATP6V1E1, ATP6V1F, ATP6V1G1, ATP6V1H, ATXN10, ATXN2L, AVL9, B2M, BABAM1, BABAM2, BAG1, BAG2, BAG3, BAG6, BAIAP2L1, BANF1, BASP1, BAX, BCAP29, BCAP31, BCAT1, BCAT2, BCCIP, BCL2L13, BCLAF1, BCS1L, BICD2, BID, BIN1, BLMH, BLVRA, BLVRB, BOD1L1, BOLA2, BOLA3, BPNT1, BPNT2, BRCC3, BRI3BP, BRIX1, BROX, BSG, BTF3, BTF3L4, BUB3, BUD23, BUD31, BZW1, BZW2, C19orf53, C1QBP, C5orf15, C9orf78, CA2, CAB39, CACYBP, CAD, CALB2, CALD1, CALM3, CALR, CALU, CAMSAP2, CAND1, CANX, CAP1, CAPN1, CAPN2, CAPNS1, CAPRIN1, CAPZA1, CAPZA2, CAPZB, CARHSP1, CARM1, CARNMT1, CARS1, CARS2, CASP3, CASP6, CASP7, CAST, CAV1, CAVIN1, CAVIN2, CBS, CBX1, CBX3, CBX5, CCDC124, CCDC43, CCDC47, CCDC51, CCDC6, CCDC71L, CCDC86, CCNB1, CCNK, CCPG1, CCT2, CCT3, CCT4, CCT5, CCT6A, CCT7, CCT8, CD109, CD151, CD2AP, CD36, CD44, CD47, CD55, CD63, CD70, CD81, CD9, CDC123, CDC23, CDC27, CDC37, CDC42, CDH13, CDH2, CDIPT, CDK1, CDK2, CDK7, CDV3, CEP112, CEPT1, CERS2, CFAP20, CFDP1, CFL1, CFL2, CHAC2, CHAF1B, CHCHD3, CHCHD4, CHML, CHMP1A, CHMP2A, CHMP2B, CHMP3, CHMP4A, CHMP4B, CHMP5, CHORDC1, CHP1, CIAO1, CIAPIN1, CIRBP, CISD1, CISD2, CKAP4, CKB, CLCC1, CLIC1, CLIC4, CLINT1, CLIP1, CLN3, CLNS1A, CLPP, CLPTM1, CLPTM1L, CLPX, CLTA, CLTB, CLTC, CLU, CLUH, CMBL, CMPK1, CNBP, CNDP2, CNIH4, CNOT12, CNOT3, CNP, CNPY2, CNPY3, CNTN1, COA1, COA3, COA6, COA7, COL5A2, COLGALT1, COMT, COPA, COPB1, COPB2, COPE, COPG1, COPG2, COPS2, COPS3, COPS4, COPS5, COPS6, COPS7A, COPS7B, COPS8, COPZ1, COQ9, CORO1C, COTL1, COX14, COX15, COX20, COX4I1, COX5A, COX5B, COX6C, COXFA4, CPD, CPNE1, CPNE3, CPOX, CPPED1, CPS1, CPSF6, CPVL, CREB1, CRELD2, CRIP1, CRIP2, CRKL, CRTAP, CRYZ, CRYZL1, CS, CSDE1, CSE1L, CSNK1A1, CSNK2A1, CSNK2A2, CSNK2B, CSRP1, CSTB, CSTF1, CSTF2, CSTF3, CTBP1, CTBP2, CTCF, CTH, CTNNA1, CTNNB1, CTNND1, CTPS1, CTPS2, CTSA, CTSB, CTSC, CTSD, CTSL, CTSZ, CTTN, CUL1, CUL2, CUL3, CUL4A, CUL4B, CUL5, CUTA, CUTC, CWC15, CWF19L1, CXADR, CYB5A, CYB5B, CYB5R1, CYB5R3, CYC1, CYCS, CYFIP1, CYP1B1, CYP4F11, CYP51A1, CYRIB, CZIB, DAD1, DAG1, DAP, DAP3, DARS1, DARS2, DAZAP1, DBI, DBN1, DBNL, DBR1, DCAF1, DCAF7, DCK, DCPS, DCTD, DCTN1, DCTN2, DCTN4, DCTN5, DCTN6, DCTPP1, DCUN1D1, DCXR, DDAH1, DDB1, DDI2, DDOST, DDRGK1, DDT, DDX1, DDX17, DDX19A, DDX21, DDX23, DDX39A, DDX39B, DDX3X, DDX5, DDX6, DECR1, DEGS1, DEK, DENR, DERA, DERL1, DFFA, DHFR, DHPS, DHRS7, DHX15, DHX29, DHX36, DHX9, DIABLO, DIAPH1, DIMT1, DIP2B, DKC1, DLAT, DLD, DLGAP4, DLST, DNAJA1, DNAJA2, DNAJB1, DNAJB11, DNAJC10, DNAJC11, DNAJC19, DNAJC3, DNAJC5, DNAJC8, DNAJC9, DNM1L, DNMT1, DNPEP, DNPH1, DOCK10, DPAGT1, DPH1, DPH5, DPM1, DPM3, DPP3, DPP7, DPY19L1, DPY30, DPYSL2, DPYSL3, DR1, DRAP1, DRG1, DRG2, DSG2, DST, DSTN, DTYMK, DUSP3, DUT, DYNC1H1, DYNC1I2, DYNC1LI1, DYNC1LI2, DYNLL1, DYNLRB1, EBNA1BP2, EBP, ECH1, ECHDC1, ECHS1, ECI1, ECI2, ECPAS, ECSIT, EDC4, EDEM3, EDF1, EEA1, EEF1A1, EEF1A2, EEF1B2, EEF1D, EEF1G, EEF2, EFHD2, EFTUD2, EGFR, EHD1, EIF1, EIF1AD, EIF1AX, EIF1B, EIF2A, EIF2B1, EIF2B2, EIF2B3, EIF2S1, EIF2S2, EIF2S3, EIF3A, EIF3B, EIF3C, EIF3D, EIF3F, EIF3G, EIF3H, EIF3I, EIF3J, EIF3K, EIF3L, EIF3M, EIF4A1, EIF4A2, EIF4A3, EIF4B, EIF4E, EIF4G1, EIF4G2, EIF4H, EIF5, EIF5A, EIF5B, EIF6, ELAC2, ELOB, ELOC, ELOVL1, ELP1, ELP2, ELP3, EMC1, EMC10, EMC2, EMC3, EMC4, EMC7, EMC8, EMC9, EMG1, EML4, EMP3, ENAH, ENDOD1, ENG, ENO1, ENOPH1, ENOSF1, ENY2, EOGT, EPB41L2, EPB41L3, EPHX1, EPHX2, EPRS1, ERAP1, ERGIC1, ERH, ERLEC1, ERLIN1, ERLIN2, ERMP1, ERO1A, ERP29, ERP44, ESD, ETF1, ETFA, ETFB, ETHE1, EWSR1, EXOSC2, EXOSC3, EXOSC4, EXOSC5, EXOSC6, EXOSC7, EXOSC8, EXOSC9, EZR, FABP5, FAF1, FAF2, FAH, FAHD1, FAHD2A, FAM107B, FAM120A, FAM162A, FAM177A1, FAM241A, FAM3C, FAM50A, FAR1, FARSA, FARSB, FASN, FAT1, FAU, FBL, FBXL18, FBXO22, FDPS, FDX1, FECH, FEN1, FERMT2, FH, FHL1, FIS1, FKBP10, FKBP11, FKBP1A, FKBP2, FKBP3, FKBP4, FKBP7, FKBP9, FLNA, FLNB, FLOT1, FLVCR1, FN1, FN3KRP, FNTA, FSCN1, FTH1, FTL, FTO, FUBP3, FUCA2, FUNDC2, FUS, FXN, G3BP1, G3BP2, G6PC3, G6PD, GALE, GALK1, GALK2, GALNT2, GALNT7, GANAB, GAPDH, GAR1, GART, GATD3, GBA1, GBE1, GCLC, GCLM, GCSH, GDA, GDI1, GDI2, GEMIN5, GET3, GFPT1, GFUS, GGCT, GGCX, GGH, GGPS1, GHITM, GLA, GLG1, GLO1, GLOD4, GLRX, GLRX3, GLRX5, GLS, GLTP, GLUD1, GMDS, GMFB, GMPPA, GMPR2, GMPS, GNA11, GNA13, GNAI1, GNAS, GNB1, GNB2, GNB4, GNE, GNG12, GNPAT, GNPDA1, GNPDA2, GNPNAT1, GNS, GOLGA3, GOLIM4, GOLM1, GOLPH3, GON7, GOSR1, GOSR2, GOT1, GOT2, GPAA1, GPD2, GPHN, GPI, GPN1, GPN3, GPRC5A, GPS1, GPX1, GPX8, GRB2, GRHPR, GRPEL1, GSK3A, GSK3B, GSPT1, GSPT2, GSR, GSS, GSTK1, GSTM1, GSTM3, GSTM4, GSTO1, GSTP1, GTF2A2, GTF2F1, GTF2F2, GYG1, GYS1, H1-10, H1-2, H1-3, H1-4, H1-5, H2AC18, H2AC25, H2AX, H2AZ2, H2BC3, H2BC9, H3-3A, H3-7, H3C15, H4C1, HACD2, HACD3, HACL2, HADH, HADHA, HADHB, HAGH, HARS1, HARS2, HAT1, HCCS, HCFC1, HDAC1, HDAC2, HDDC2, HDGF, HDGFL2, HDGFL3, HDHD2, HEBP1, HEBP2, HEXA, HEXB, HEXIM1, HGS, HIBADH, HIKESHI, HINT1, HINT2, HK1, HLA-A, HLA-C, HM13, HMBS, HMGA1, HMGB1, HMGB2, HMGB3, HMGCS1, HMGN1, HMGN2, HMGN3, HMGN5, HMOX1, HMOX2, HNRNPA0, HNRNPA1, HNRNPA2B1, HNRNPA3, HNRNPAB, HNRNPC, HNRNPD, HNRNPDL, HNRNPF, HNRNPH1, HNRNPK, HNRNPL, HNRNPM, HNRNPR, HNRNPU, HNRNPUL1, HPCAL1, HPDL, HPRT1, HRAS, HS2ST1, HSBP1, HSD17B10, HSD17B11, HSD17B12, HSD17B4, HSDL1, HSDL2, HSP90AA1, HSP90AB1, HSP90B1, HSPA13, HSPA1A, HSPA4, HSPA4L, HSPA5, HSPA8, HSPA9, HSPB1, HSPB8, HSPBP1, HSPD1, HSPE1, HSPE1-MOB4, HSPH1, HTATIP2, HTRA2, HUWE1, HYOU1, HYPK, IAH1, IARS1, IARS2, IDE, IDH1, IDH3A, IDH3B, IDH3G, IDI1, IFI35, IFITM3, IFRD1, IFRD2, IFT25, IGF2R, IKBIP, IL18, ILF2, ILF3, IMMT, IMPA1, IMPDH1, IMPDH2, IPO11, IPO4, IPO5, IPO7, IPO9, IQGAP1, IQGAP2, IRF2BP2, ISCA1, ISOC1, ISOC2, ITGA2, ITGA3, ITGA5, ITGA6, ITGAV, ITGB1, ITGB5, ITPA, ITPRIP, IVD, JAGN1, JPT1, JUP, KARS1, KCNAB2, KDELR1, KDELR2, KDSR, KHDRBS1, KHSRP, KIAA1143, KIAA2013, KIDINS220, KLC1, KPNA2, KPNA3, KPNA4, KPNB1, KRAS, KRT1, KRT18, KTN1, KYNU, L1CAM, L3HYPDH, LACTB2, LAMB1, LAMC1, LAMP1, LAMP2, LAMTOR1, LAMTOR2, LAMTOR3, LAMTOR4, LAMTOR5, LANCL1, LAP3, LARP1, LARS1, LASP1, LBR, LCLAT1, LDHA, LDHB, LDLR, LETM1, LGALS1, LGALS3, LGALS3BP, LIMA1, LIMCH1, LIMS1, LIPA, LLPH, LMAN1, LMAN2, LMAN2L, LMNA, LMNB1, LMNB2, LNPEP, LONP1, LPCAT1, LPP, LRPAP1, LRRC47, LRRC59, LRRFIP1, LSM1, LSM12, LSM2, LSM3, LSM4, LSM5, LSM6, LSM7, LSM8, LTA4H, LUC7L, LUC7L2, LUC7L3, LYPLA1, LYPLA2, LYPLAL1, LYRM7, LZIC, M6PR, MACROH2A1, MAGEA1, MAGEB2, MAGOH, MAGT1, MALSU1, MAN1A2, MAN1B1, MAN2A1, MAN2B1, MANF, MAP1A, MAP1B, MAP2K1, MAP4, MAP7, MAPK1, MAPRE1, MARCKS, MARS2, MARVELD1, MAT2A, MAT2B, MAVS, MBLAC2, MBNL1, MBOAT7, MCAT, MCCC2, MCEE, MCFD2, MCM2, MCM3, MCM4, MCM5, MCM6, MCM7, MCMBP, MCTS1, MCU, MDC1, MDH1, MDH2, ME1, ME2, MEA1, MEMO1, MESD, METAP2, METTL1, METTL5, MFAP1, MFF, MGAT4B, MGME1, MGST1, MGST3, MIA3, MICOS10, MIEN1, MIF, MINPP1, MIX23, MKI67, MKKS, MLEC, MLPH, MMAB, MMGT1, MOB1B, MOCS2, MOGS, MORF4L2, MPC2, MPDU1, MPST, MPV17, MPV17L2, MPZL1, MRI1, MRPL3, MRPL37, MRPL39, MRPL49, MRPL50, MRPS34, MRRF, MRS2, MSH2, MSN, MT-ATP6, MT-CO1, MT-CO2, MT-ND5, MTAP, MTCH1, MTCH2, MTDH, MTHFD1, MTHFD1L, MTHFD2, MTPN, MTREX, MTX1, MYCBP, MYDGF, MYG1, MYH14, MYH9, MYL12B, MYL6, MYOF, NAA10, NAA15, NAA25, NAA50, NACA, NAE1, NAGK, NAMPT, NANS, NAP1L1, NAP1L4, NAPA, NARS1, NASP, NAXE, NCAM2, NCBP1, NCEH1, NCKAP1, NCLN, NCS1, NCSTN, NDC1, NDFIP1, NDRG1, NDRG3, NDUFA11, NDUFA13, NDUFA2, NDUFA5, NDUFA8, NDUFA9, NDUFAB1, NDUFAF2, NDUFAF3, NDUFAF4, NDUFB11, NDUFB4, NDUFB5, NDUFB6, NDUFB8, NDUFB9, NDUFS2, NDUFS3, NDUFS6, NDUFS7, NDUFV1, NDUFV2, NEDD8, NEK7, NENF, NFIC, NFS1, NFU1, NFYC, NHEJ1, NHERF1, NHLRC2, NHP2, NIBAN2, NIF3L1, NIP7, NIPSNAP1, NIPSNAP3A, NIT2, NLE1, NLN, NMD3, NME1, NME1-NME2, NME3, NMI, NMT1, NNMT, NNT, NOC2L, NOL11, NOL3, NOL7, NOLC1, NOMO2, NONO, NOP16, NOP2, NOP56, NOP58, NPC1, NPEPL1, NPEPPS, NPLOC4, NPM1, NPM3, NPTN, NQO1, NQO2, NRCAM, NRDC, NSDHL, NSF, NSFL1C, NSRP1, NSUN2, NT5C, NT5C2, NT5C3A, NT5DC1, NT5DC2, NT5DC3, NT5E, NTMT1, NUBP2, NUCB1, NUCB2, NUCKS1, NUCLEOLIN, NUDC, NUDCD1, NUDT16, NUDT19, NUDT21, NUDT5, NUFIP2, NUMA1, NUP107, NUP133, NUP153, NUP155, NUP160, NUP188, NUP205, NUP210, NUP214, NUP37, NUP43, NUP50, NUP54, NUP62, NUP85, NUP93, NUTF2, OAT, OCIAD1, OCIAD2, OGA, OGDH, OGFOD1, OGT, OLA1, OPA1, OS9, OSBP, OSGEP, OSTC, OTUB1, OXA1L, OXCT1, OXSM, P3H1, P3H2, P4HA1, P4HA2, P4HB, PA2G4, PABPC1, PABPC4, PAFAH1B1, PAFAH1B2, PAFAH1B3, PAG1, PAICS, PAIP1, PAK2, PALLD, PAM16, PAPOLA, PAPSS1, PAPSS2, PARK7, PARP1, PAWR, PAXX, PBDC1, PCBD1, PCBP1, PCBP2, PCK2, PCMT1, PCNA, PCNP, PCYOX1, PCYT1A, PDAP1, PDCD10, PDCD5, PDCD6, PDCL3, PDE12, PDHA1, PDHB, PDHX, PDIA3, PDIA4, PDIA6, PDLIM1, PDLIM5, PDXK, PDXP, PEA15, PEBP1, PEDS1-UBE2V1, PEF1, PELP1, PEPD, PEX11B, PEX19, PFAS, PFDN1, PFDN2, PFDN4, PFDN5, PFDN6, PFKL, PFKM, PFKP, PFN1, PFN2, PGAM1, PGAM5, PGD, PGK1, PGLS, PGM1, PGM2, PGM3, PGP, PGRMC1, PGRMC2, PHAX, PHB1, PHB2, PHF5A, PHGDH, PHPT1, PI4K2A, PICALM, PIGS, PIGT, PIN1, PIN4, PIR, PITHD1, PITPNA, PITPNB, PITRM1, PKM, PLBD2, PLEC, PLIN3, PLOD1, PLOD2, PLOD3, PLP2, PLPP2, PLRG1, PLS1, PLS3, PM20D2, PMM2, PMPCA, PMPCB, PNN, PNP, POFUT1, POGLUT3, POLE3, POLR2A, POLR2B, POLR2D, POLR2E, POLR2G, POLR2H, POLR2I, POLR2L, POLR3C, POLR3F, PON2, POR, PPA1, PPA2, PPAT, PPCS, PPIA, PPIB, PPIC, PPID, PPIE, PPIF, PPIH, PPIL1, PPIP5K2, PPM1F, PPM1G, PPME1, PPP1CB, PPP1CC, PPP1R10, PPP1R12A, PPP1R14B, PPP1R2, PPP1R7, PPP2CA, PPP2CB, PPP2R1A, PPP2R2A, PPP2R5C, PPP3CA, PPP4C, PPP4R3A, PPP5C, PPP6C, PPP6R1, PPP6R3, PPT1, PQBP1, PRCP, PRDX1, PRDX2, PRDX3, PRDX4, PRDX5, PRDX6, PREB, PREPL, PRKACA, PRKAR1A, PRKCSH, PRKDC, PRMT1, PRMT5, PROCR, PRP4K, PRPF19, PRPF4, PRPF8, PRPS1, PRPS2, PRPSAP1, PRPSAP2, PRRC1, PRRC2C, PRTFDC1, PSAP, PSAT1, PSEN1, PSEN2, PSIP1, PSMA1, PSMA2, PSMA3, PSMA4, PSMA5, PSMA6, PSMA7, PSMB1, PSMB2, PSMB3, PSMB4, PSMB5, PSMB6, PSMB7, PSMC1, PSMC2, PSMC3, PSMC4, PSMC5, PSMC6, PSMD1, PSMD11, PSMD12, PSMD13, PSMD14, PSMD2, PSMD3, PSMD4, PSMD5, PSMD6, PSMD7, PSMD8, PSMD9, PSME1, PSME2, PSME3, PSME3IP1, PSME4, PSMG1, PSMG2, PSMG3, PSMG4, PSPC1, PSPH, PTBP1, PTDSS1, PTGES2, PTGES3, PTGR1, PTMA, PTMS, PTP4A2, PTPA, PTPN11, PTRH2, PTRHD1, PUF60, PURA, PURB, PUS7, PWP1, PXN, PYCR1, PYCR2, PYCR3, PYGB, PYGL, PYM1, QDPR, QPCT, QSOX2, QTRT1, RAB10, RAB11A, RAB11B, RAB13, RAB14, RAB18, RAB1A, RAB1B, RAB21, RAB22A, RAB27B, RAB2A, RAB32, RAB34, RAB35, RAB3B, RAB3D, RAB4A, RAB5A, RAB5C, RAB6A, RAB7A, RAB8A, RABEPK, RABGGTA, RABGGTB, RABL6, RAC1, RACK1, RAD21, RAD23A, RAD23B, RALA, RAN, RANBP1, RANBP3, RANGAP1, RAP1A, RAP1B, RAP2C, RARS1, RB1, RBBP4, RBBP5, RBBP7, RBM12, RBM39, RBM8A, RBMX, RBX1, RCC1L, RCC2, RCN1, RCN2, RDH14, RDX, RECQL, REEP5, RER1, RETSAT, REXO2, RFC3, RFC4, RFK, RFT1, RGS10, RHEB, RHOA, RHOB, RHOC, RHOG, RIDA, RIOK1, RLIG1, RMDN1, RNF114, RNH1, RNMT, RNPEP, RO60, ROMO1, RPA1, RPA2, RPA3, RPAP3, RPE, RPIA, RPL10, RPL10A, RPL11, RPL12, RPL13, RPL13A, RPL14, RPL15, RPL17, RPL18, RPL18A, RPL19, RPL21, RPL22, RPL23, RPL23A, RPL24, RPL26, RPL27, RPL27A, RPL28, RPL29, RPL3, RPL30, RPL31, RPL32, RPL34, RPL35, RPL35A, RPL36, RPL36A, RPL37, RPL37A, RPL38, RPL4, RPL5, RPL6, RPL7, RPL7A, RPL8, RPL9, RPLP0, RPLP1, RPLP2, RPN1, RPN2, RPP30, RPP40, RPRD1B, RPS10, RPS11, RPS12, RPS13, RPS14, RPS15, RPS15A, RPS16, RPS17, RPS18, RPS19, RPS2, RPS20, RPS21, RPS23, RPS24, RPS25, RPS26, RPS27, RPS27A, RPS28, RPS29, RPS3, RPS3A, RPS4X, RPS4Y1, RPS5, RPS6, RPS7, RPS8, RPS9, RPSA, RRAGA, RRAGC, RRAS2, RRBP1, RRM1, RRM2, RRM2B, RRP15, RRP9, RRS1, RSL1D1, RSU1, RTCA, RTCB, RTN1, RTN3, RTN4, RTRAF, RUVBL1, RUVBL2, RWDD1, S100A10, S100A11, S100A13, S100A16, S100A4, S100A6, SACM1L, SAE1, SAFB, SAMHD1, SAMM50, SAR1A, SAR1B, SARNP, SART3, SBDS, SCAMP1, SCAMP2, SCAMP3, SCAMP4, SCARB1, SCARB2, SCCPDH, SCD, SCFD1, SCLY, SCO1, SCP2, SCPEP1, SCYL1, SCYL2, SDCBP, SDF2, SDF4, SDHA, SDHAF2, SDHB, SDHC, SEC11A, SEC13, SEC22B, SEC23B, SEC23IP, SEC31A, SEC61A1, SEC61B, SEC61G, SEC62, SEC63, SEH1L, SEL1L, SELENBP1, SEPHS1, SERBP1, SERINC3, SERPINB1, SERPINB2, SERPINB5, SERPINB6, SERPINB8, SERPINB9, SERPINE2, SERPINH1, SET, SETD3, SF1, SF3A1, SF3A2, SF3A3, SF3B1, SF3B2, SF3B3, SF3B4, SF3B5, SFN, SFPQ, SFXN1, SFXN3, SGTA, SH3BGRL, SH3BGRL3, SH3KBP1, SHC1, SHMT1, SHMT2, SIGMAR1, SIL1, SKIC8, SKP1, SLC12A2, SLC16A1, SLC16A3, SLC16A7, SLC1A3, SLC1A4, SLC1A5, SLC20A1, SLC25A1, SLC25A10, SLC25A11, SLC25A12, SLC25A13, SLC25A15, SLC25A17, SLC25A20, SLC25A22, SLC25A24, SLC25A3, SLC25A32, SLC25A4, SLC25A5, SLC25A6, SLC29A1, SLC2A1, SLC2A3, SLC30A1, SLC30A7, SLC33A1, SLC35A4, SLC35B2, SLC38A1, SLC38A2, SLC39A1, SLC39A10, SLC39A14, SLC39A6, SLC39A7, SLC39A8, SLC3A2, SLC44A1, SLC4A1AP, SLC4A2, SLC4A7, SLC5A6, SLC61A1, SLC6A6, SLC7A1, SLC7A11, SLC7A2, SLC7A5, SLTM, SMC1A, SMC2, SMC3, SMC4, SMNDC1, SMS, SMU1, SMYD5, SNAP23, SNAP29, SNCA, SND1, SNRNP200, SNRNP27, SNRNP70, SNRPA, SNRPA1, SNRPB, SNRPB2, SNRPC, SNRPD1, SNRPD2, SNRPD3, SNRPE, SNRPF, SNRPG, SNU13, SNW1, SNX1, SNX12, SNX2, SNX5, SNX8, SOAT1, SOD1, SOD2, SORD, SPAG7, SPAG9, SPCS1, SPCS2, SPCS3, SPNS1, SPP1, SPPL2A, SPR, SPRYD7, SPTAN1, SPTBN1, SQOR, SQSTM1, SRA1, SRC, SRI, SRM, SRP14, SRP54, SRP9, SRPRA, SRPRB, SRRM1, SRRM2, SRSF1, SRSF2, SRSF3, SRSF5, SRSF6, SRSF7, SRSF9, SRXN1, SSB, SSBP1, SSR1, SSR2, SSR4, SSRP1, ST13, STAG2, STAM, STIP1, STK24, STK4, STMN1, STMN2, STOM, STOML2, STRAP, STRN, STT3A, STT3B, STX12, STX7, STX8, SUB1, SUCLG1, SUCLG2, SUGT1, SUMO1, SUMO2, SUMO3, SUPT16H, SUPT5H, SURF4, SWAP70, SYAP1, SYNCRIP, SYNGR2, SYPL1, TACC3, TAF10, TAF15, TAGLN2, TALDO1, TARS1, TATDN1, TBC1D13, TBCA, TBCB, TBL1XR1, TCEA1, TCEAL4, TCOF1, TCP1, TDP2, TECR, TES, TEX10, TFAM, TFG, TFRC, TGFBI, TGM2, TGOLN2, THEM6, THG1L, THOC3, THOC6, THOP1, THRAP3, THUMPD1, THUMPD3, TIAL1, TIMCC, TIMM10, TIMM13, TIMM17A, TIMM23, TIMM44, TIMM50, TIMMDC1, TIMP1, TIPRL, TJP1, TK1, TKFC, TKT, TLCD1, TLE3, TLN1, TLN2, TM9SF2, TM9SF3, TM9SF4, TMA7, TMCO1, TMED1, TMED10, TMED2, TMED4, TMED5, TMED7, TMED9, TMEM106B, TMEM109, TMEM11, TMEM126A, TMEM14C, TMEM165, TMEM192, TMEM205, TMEM245, TMEM256, TMEM259, TMEM263, TMEM33, TMEM38B, TMEM43, TMEM87A, TMEM97, TMF1, TMOD3, TMPO, TMSB10, TMTC3, TMX1, TMX2, TMX3, TMX4, TNFRSF10A, TNFRSF10B, TNPO1, TNPO3, TOMM20, TOMM22, TOMM40, TOMM7, TOMM70, TOR1A, TOR1AIP1, TOR1AIP2, TOR3A, TP53BP1, TP53I3, TPBG, TPD52, TPD52L1, TPD52L2, TPI1, TPM4, TPMT, TPP2, TPR, TPRKB, TPT1, TPX2, TRA2B, TRAF2, TRAP1, TRIM28, TRIP13, TRIP6, TRIR, TRMT1, TRMT10C, TRMT112, TRMT6, TRMT61A, TRRAP, TSEN15, TSLIG3A, TSN, TSNAX, TSPAN3, TSPAN4, TSPO, TTC1, TTC39C, TUBA1A, TUBA1B, TUBA1C, TUBA4A, TUBAL3, TUBB, TUBB2A, TUBB3, TUBB4A, TUBB4B, TUBB6, TUBB8, TUBG1, TUFM, TVP23B, TWF1, TWF2, TXLNA, TXLNG, TXN, TXN2, TXNDC12, TXNDC17, TXNDC5, TXNL1, TXNL4A, TXNRD1, TXNRD2, U2AF2, UAP1, UAP1L1, UBA1, UBA2, UBA3, UBA5, UBA6, UBAP2, UBAP2L, UBE2D3, UBE2G1, UBE2H, UBE2I, UBE2K, UBE2L3, UBE2M, UBE2N, UBE2O, UBE2R2, UBE2S, UBE2T, UBE2V2, UBE2Z, UBE3A, UBFD1, UBQLN1, UBQLN2, UBQLN4, UBR4, UBXN1, UBXN4, UCHL1, UCHL3, UCHL5, UCK2, UFC1, UFD1, UFM1, UGDH, UGGT1, UGP2, UMPS, UPF1, UPP1, UQCC1, UQCC2, UQCC6, UQCR10, UQCRB, UQCRC1, UQCRC2, UQCRFS1, UQCRH, UQCRQ, URM1, UROD, USO1, USP14, USP15, USP39, USP5, UTP15, UTP4, VAC14, VAMP2, VAMP3, VAMP7, VAPA, VAPB, VARS1, VAT1, VBP1, VCL, VCP, VDAC1, VDAC2, VDAC3, VIM, VKORC1, VKORC1L1, VMP1, VPS13D, VPS25, VPS26A, VPS29, VPS35, VPS4B, VTA1, WARS1, WBP11, WBP2, WDFY1, WDR1, WDR12, WDR18, WDR26, WDR4, WDR43, WDR45B, WDR5, WDR55, WDR77, WDR82, WLS, XPNPEP1, XPNPEP3, XPO1, XPO4, XPO5, XPO7, XPOT, XRCC5, XRCC6, XRN2, YAP1, YARS1, YBX1, YIPF3, YIPF6, YKT6, YRDC, YWHAB, YWHAE, YWHAG, YWHAH, YWHAQ, YWHAZ, ZC3H15, ZCCHC8, ZFR, ZMAT2, ZMPSTE24, ZNF207, ZNF638, ZNRD2, ZPR1, ZRANB2, ZYX
